Source: Rummagene, which extracts columns of genes from supplementary tables. Genes are given as human symbols even where the study used another organism, and not in the table's order.

Genes (29): BTLA CD200 CD27 CD274 CD276 CD40 CD40LG CD47 CD48 CD70 CTLA4 ENTPD1 FGL1 HHLA2 ICOS ICOSLG IDO1 IGSF11 NCR3LG1 NECTIN2 NT5E PDCD1LG2 PVR SELPLG TIGIT TNFRSF14 TNFSF14 VSIR VTCN1
Column: fimmu-16-1639521.nxml-Table_2-Molecule

Paper: PMC12394979
